Paper: PMC6034746
Source: Rummagene, which extracts columns of genes from supplementary tables. Genes are given as human symbols even where the study used another organism, and not in the table's order.

Column: oncotarget-09-28877.nxml--Unnamed_0
Caption: pathways (p value ≤ 0.05) in the up-regulated stroma genes common to PC-3 and MDA-MB23**1**  Activated upstream regulators common to PC-3 and MDA-MB231 xenograftsUpstream RegulatorTGFB1TP53ERBB2BNIP3LTWIST1thioacetamidecamptothecinWNT3ANUPR1CTNNB1SPARCbleomycinGDF2BMP2HTTSMAD3SMARCA4Tgf betaCDKN2ARB1CTGFRETNLBTGFB3SMARCB1IL13CgAm 580tretinoinTNFSF11let-7JUNKEAP1ochratoxin AIL1APDGFBMAP2K1ERK
Genes (27): BMP2 BNIP3L CCN2 CDKN2A CTNNB1 ERBB2 GDF2 HTT IL13 IL1A JUN KEAP1 MAP2K1 NUPR1 PDGFB RB1 RETNLB SMAD3 SMARCA4 SMARCB1 SPARC TGFB1 TGFB3 TNFSF11 TP53 TWIST1 WNT3A

Column: oncotarget-09-28877-s005.docx-0-gene_id
Caption: reads from 245 genes could not be unequivocally assigned to either human or mouse (**Supplementary Table 4**)
Genes (204): ABCF2 ACHE ACTB ACTN4 AGBL5 AHDC1 AK6 AMBRA1 ARF1 ARID1A ARL4C ARMC8 ARPC2 ASPN ATF2 ATG9A B4GALNT3 BATF3 BAZ2A BCL7C BCOR BRD8 BRF2 C14orf119 CAB39 CACHD1 CALM1 CASD1 CCDC116 CDAN1 CDC73 CDK12 CDK2AP2 CDV3 CEP15 CHD8 CMYA5 CNOT1 CNTLN COL1A2 CRK CRYAB CSDE1 CSNK2A3 CTCF CTDNEP1 CUL1 DAB2IP DCAF5 DDX3Y DDX5 DNMT3A DPP4 DPYSL2 DUSP6 EEF1B2 EHD1 EIF3A EIF4E3 ELOC ESF1 ESRRA ETF1 ETV2 EWSR1 FAM120A FBLN5 FBXO22 FGFR1 FN1 FOSL1 FOXO3 GARRE1 GHRHR GPC2 GRAMD1C GRIA1 GRIK3 GSTM4 GTPBP2 H3-3B HAT1 HNRNPH1 HOXA2 HOXB6 HOXC10 IER5L IGF1 INTS5 IRF1 KANSL2 KAT7 KCNA2 KLF16 LIMK2 LNPEP LPAR5 LRRC17 LRRC27 LRRC8A LRRFIP2 LSM14A MAFG MARCHF1 MECP2 MGP MMGT1 MPZL2 MSANTD2 MYOM1 NFIC NFIX NREP NSD2 OAZ1 OMD ORC2 PABIR1 PAIP2 PATZ1 PBRM1 PDE2A PEA15 PEG10 PFN1 PHF2 PIAS2 PLCD1 PRMT1 PRMT5 PRPS2 PSMA5 RAB11FIP4 RAD54L2 RALA RBM10 RBM14 RBM6 RETREG2 RHOA RLIM RNF113A ROCK2 RPL11 RPN1 RPS6KB1 SACK1D SATB2 SCMH1 SF1 SLC11A2 SLC20A1 SLC22A4 SLC2A1 SLF2 SOX12 SP1 SPARC SPRED2 SRRM2 SRSF10 SRSF3 SYT12 SZRD1 TAF12 TGFBI THAP11 THRA TLNRD1 TMEM64 TMPRSS13 TP53BP1 TRAP1 TRIR TRMT44 TSC22D2 TSC22D3 TTC17 TUBA4A UBE2Q2 VEZF1 VIRMA VPS29 VPS35 VPS54 VTI1A VWA3B WDR26 WDR7 YLPM1 YWHAZ ZBTB3 ZC3H18 ZEB2 ZFC3H1 ZFHX4 ZMYM3 ZNF106 ZNF197 ZNF282 ZNF384 ZNF648 ZNF703 ZSWIM8

Column: oncotarget-09-28877-s005.docx-0-gene_short_name
Caption: reads from 245 genes could not be unequivocally assigned to either human or mouse (**Supplementary Table 4**)
Genes (204): ABCF2 ACHE ACTB ACTN4 AGBL5 AHDC1 AMBRA1 ARF1 ARID1A ARL4C ARMC8 ARPC2 ASPN ATF2 ATG9A B4GALNT3 BATF3 BAZ2A BCL7C BCOR BRD8 BRF2 C14orf119 CAB39 CACHD1 CALM1 CASD1 CCDC116 CDAN1 CDC73 CDK12 CDK2AP2 CDV3 CEP15 CHD8 CMYA5 CNOT1 CNTLN COL1A2 CRK CRYAB CSDE1 CSNK2A3 CTCF CTDNEP1 CUL1 DAB2IP DCAF5 DDX3Y DDX5 DNMT3A DPP4 DPYSL2 DUSP6 EEF1B2 EHD1 EIF3A EIF4E3 ELOC ESF1 ESRRA ETF1 ETV2 EWSR1 FAM120A FBLN5 FBXO22 FGFR1 FN1 FOSL1 FOXO3 GARRE1 GHRHR GPC2 GRAMD1C GRIA1 GRIK3 GSTM4 GTPBP2 H3-3B HAT1 HNRNPH1 HOXA2 HOXB6 HOXC10 IER5L IGF1 INTS5 IRF1 KANSL2 KAT7 KCNA2 KLF16 LIMK2 LNPEP LPAR5 LRRC17 LRRC27 LRRC8A LRRFIP2 LSM14A MAFG MECP2 MGP MMGT1 MPZL2 MSANTD2 MYOM1 NFIC NFIX NREP NSD2 OAZ1 OMD ORC2 PABIR1 PAIP2 PATZ1 PBRM1 PDE2A PEA15 PEG10 PFN1 PHF2 PIAS2 PLCD1 PRMT1 PRMT5 PRPS2 PRRC2B PSMA5 RAB11FIP4 RAD54L2 RALA RBM10 RBM14 RBM6 RETREG2 RHOA RLIM RNF113A ROCK2 RPL11 RPN1 RPS6KB1 SACK1D SATB2 SCMH1 SF1 SLC11A2 SLC20A1 SLC22A4 SLC2A1 SLF2 SOX12 SP1 SPARC SPRED2 SRRM2 SRSF10 SRSF3 SYT12 SZRD1 TAF12 TAF9 TGFBI THAP11 THRA TLNRD1 TMEM64 TMPRSS13 TP53BP1 TRAP1 TRIR TRMT44 TSC22D2 TSC22D3 TTC17 TUBA4A UBE2Q2 VEZF1 VIRMA VPS29 VPS35 VPS54 VTI1A VWA3B WDR26 WDR7 YLPM1 YWHAZ ZBTB3 ZC3H18 ZEB2 ZFC3H1 ZFHX4 ZMYM3 ZNF106 ZNF197 ZNF282 ZNF384 ZNF648 ZNF703 ZSWIM8

Column: oncotarget-09-28877-s005.docx-0-human_ensembl_gene_ID
Caption: reads from 245 genes could not be unequivocally assigned to either human or mouse (**Supplementary Table 4**)
Genes (197): ABCF2 ACHE ACTB ACTN4 AGBL5 AHDC1 AK6 AMBRA1 ARF1 ARID1A ARL4C ARMC8 ARPC2 ASPN ATF2 ATG9A B4GALNT3 BATF3 BAZ2A BCL7C BCOR BRD8 BRF2 C14orf119 CAB39 CACHD1 CASD1 CCDC116 CDAN1 CDC73 CDK12 CDK2AP2 CDV3 CEP15 CHD8 CMYA5 CNOT1 CNTLN COL1A2 CRK CRYAB CSDE1 CTCF CTDNEP1 CUL1 DAB2IP DCAF5 DDX3Y DDX5 DNMT3A DPP4 DPYSL2 DUSP6 EEF1B2 EHD1 EIF3A EIF4E3 ELOC ESF1 ESRRA ETF1 ETV2 EWSR1 FAM120A FBLN5 FBXO22 FGFR1 FN1 FOSL1 FOXO3 GARRE1 GHRHR GPC2 GRAMD1C GRIA1 GRIK3 GSTM4 GTPBP2 H3-3B HAT1 HNRNPH1 HOXA2 HOXB6 HOXC10 IER5L IGF1 INTS5 IRF1 KANSL2 KAT7 KCNA2 KLF16 LIMK2 LNPEP LPAR5 LRRC17 LRRC27 LRRC8A LRRFIP2 LSM14A MAFG MARCHF1 MECP2 MGP MMGT1 MPZL2 MSANTD2 MYOM1 NFIC NFIX NREP NSD2 OAZ1 OMD ORC2 PABIR1 PAIP2 PATZ1 PBRM1 PDE2A PEA15 PFN1 PHF2 PIAS2 PLCD1 PRMT1 PRMT5 PRPS2 RAB11FIP4 RAD54L2 RALA RBM10 RBM14 RBM6 RETREG2 RHOA RLIM RNF113A ROCK2 RPN1 RPS6KB1 SACK1D SATB2 SCMH1 SF1 SLC11A2 SLC20A1 SLC22A4 SLC2A1 SLF2 SOX12 SP1 SPARC SPRED2 SRRM2 SRSF3 SYT12 SZRD1 TAF12 TGFBI THAP11 THRA TLNRD1 TMEM64 TMPRSS13 TP53BP1 TRAP1 TRIR TRMT44 TSC22D2 TSC22D3 TTC17 TUBA4A UBE2Q2 VEZF1 VIRMA VPS29 VPS35 VPS54 VTI1A VWA3B WDR26 WDR7 YLPM1 YWHAZ ZBTB3 ZC3H18 ZEB2 ZFC3H1 ZFHX4 ZMYM3 ZNF106 ZNF282 ZNF384 ZNF648 ZNF703 ZSWIM8
